Paper: PMC13640252
Gene lists read by software from the paper's tables and supplementary files (Rummagene). Names were converted to human gene symbols, whatever the organism studied; row order is not kept.

Column: 13046_2026_3779_MOESM1_ESM.pdf-1-Gene
Genes (9): ICAM1 CXCL1 GAPDH ACTA2 IL1R1 CXCL2 PDPN TAGLN COL11A1

Column: 13046_2026_3779_MOESM1_ESM.pdf-3-Target
Genes (5): MYOCD MRTFA PDPN TAGLN ICAM1

Column: 13046_2026_3779_MOESM1_ESM.pdf-4-Target
Genes (6): PDPN ICAM1 TAGLN FOXP3 CD4 TBX21

Column: 13046_2026_3779_MOESM2_ESM.xlsx-DataFile1-Additional_File_2_Top_100_differentially_expressed_genes_of_myCAFs_versus_iCAFs_in_the_scRNA-seq_dataset
Genes (100): CXCL8 PDLIM7 TFPI2 PNRC1 PRSS23 CHI3L1 IER3 CXCL1 MATN3 COL1A1 FTH1 FN1 ACTB PPIC TPM1 TIMP3 COL1A2 ADM C1QTNF3 PTGS2 FLNA AGT HCFC1R1 COL10A1 NFKBIA MMP11 CFD G0S2 TM4SF1 MMP3 WTAP F3 CALD1 MT2A PTGDS ICAM1 CEBPD ACTG2 GJB2 EMP1 SFRP2 THBS2 CHPF COL8A1 NAMPT IGF1 A2M CTHRC1 TNFAIP6 IL24 HOPX CXCL5 SAT1 MYL9 APOE CXCL3 CXCL13 GLUL EPYC ANGPTL4 IL11 IL6 HTRA1 NFKBIZ SERPINE1 NSG1 CXCL2 ASPN THY1 LIF MMP1 VCAN ACTA2 POSTN STMN1 SOD2 CHI3L2 PLA2G2A COMP ISLR CCL2 TPM2 SDC1 GDF15 CNN1 SPARC CD99 SULF1 SFRP4 AEBP1 COL11A1 IGFL2 ITGBL1 MFAP5 C11orf96 MARCKS TAGLN CXCL6 PLIN2 CSRP1
